Gene lists read by software from the paper's tables and supplementary files (Rummagene). Names were converted to human gene symbols, whatever the organism studied; row order is not kept.

Genes (13): ABCG1, APP, BACE2, CSTB, DSCAM, DYRK1A, ETS2, ITSN1, OLIG2, RCAN1, SOD1, SUMO3, SYNJ1
Column: fnbeh-09-00268.nxml--Hsa21_gene
Caption: insights into some of the functional consequences of overexpression, albeit at non-trisomic levels. Table **5**  Single gene overexpression models from Hsa21, with relevance to AD phenotypes. Genes are listed in order from centromere to Hsa21q telomereAPPSOD1ITSN1SYNJ1OLIG2RCAN1DYRK1ADSCAMETS2BACE2ABCG1CSTBSUMO3S100β

Paper: PMC4602094
